Gene lists read by software from the paper's tables and supplementary files (Rummagene). Names were converted to human gene symbols, whatever the organism studied; row order is not kept.

Genes (5): GTF3A, ADCY2, REPIN1, ADCY1, JUN
Column: gels-11-00775.nxml-Table_1-Sample_Name; gels-11-00775.nxml-Table_4-Sample_Name

Paper: PMC12563915
